Source: Rummagene, which extracts columns of genes from supplementary tables. Genes are given as human symbols even where the study used another organism, and not in the table's order.

Genes (172): AHR, AR, ARID3A, ARNT, ARRB1, ATF2, ATF3, BACH2, BATF, BCL11A, BCL6, BCOR, BHLHE40, BRCA1, BRD2, BRD4, CBFB, CBX8, CDK7, CDK8, CDK9, CEBPA, CEBPB, CEBPD, CHD1, CREB1, CREBBP, CTCF, DDX5, DUX4, E2F1, E2F4, E2F6, E2F8, EBF1, EGLN2, ELF1, ELK3, ELL2, EP300, ERG, ESR1, ETS1, ETS2, ETV1, ETV5, EZH1, FLI1, FOS, FOXA1, FOXA2, FOXM1, FOXP1, GABPA, GATA1, GATA2, GATA3, GMEB2, GRHL2, GTF2B, GTF2I, HCFC1, HDAC1, HDAC2, HIF1A, HNF4A, HNF4G, HOXA6, IRF1, IRF4, JUN, JUND, KDM4C, KDM5B, KLF1, KLF4, KLF5, KLF9, KMT2A, LMNB1, LMO2, MAFB, MAX, MAZ, MBD4, MED1, MED12, MEF2A, MTA3, MXI1, MYB, MYBL2, MYC, MYH11, MYOD1, NFE2, NFIC, NFYA, NFYB, NFYC, NIPBL, NR2F2, NR3C1, NRIP1, ONECUT1, OTX2, PAX5, PBX1, PBX3, PGR, PHF8, POLR2A, POU2F1, POU2F2, PPARG, RAD21, RARA, RARG, RBBP5, RBCK1, RBL2, RELA, REST, RFX5, RUNX1, RUNX1T1, RUNX2, RUNX3, RXRA, SFMBT1, SIN3A, SIRT6, SMAD4, SMARCA4, SMC3, SP1, SP2, SPI1, SRC, SRF, STAG1, STAT1, STAT3, SUMO2, TAF1, TAF3, TAF7, TAL1, TBL1X, TBP, TBX21, TCF12, TCF3, TCF7L2, TEAD4, TFAP2C, TFAP4, THAP1, TP53, TRIM28, UBN1, USF1, USF2, VDR, WDR5, XBP1, YY1, ZBTB7A, ZEB1, ZFX, ZNF263, ZNF384
Column: ADVS-9999-e75977-s002.docx-1-hTFtarget; ADVS-13-e75977-s002.docx-1-hTFtarget

Genes (64): AR, ARID1A, ARNT, CBFB, DPF2, ELK3, ETV1, FIP1L1, FLI1, FOXA1, FOXO1, FOXP1, FUBP1, GATA2, GATA6, HES6, HIF1A, HOXA1, HOXD9, HSF1, HTATIP2, ILF3, IRF4, KAT5, KLF5, LIN28A, MAF1, MARK2, MEF2D, MITF, MYB, NFATC1, NKRF, PCBP1, PCBP2, PHB1, POLR2G, PRPF4, RBM15, RBM17, RBM22, RBM39, REST, SAFB2, SALL4, SMAD5, SOX2, SOX4, SRSF3, STAT3, TAL1, TARDBP, TBX3, TCF3, TET1, TET2, TFDP1, TP53, TP63, XRCC5, YBX1, ZHX2, ZIC2, ZIC5
Column: ADVS-9999-e75977-s002.docx-1-KnockTF; ADVS-13-e75977-s002.docx-1-KnockTF

Genes (124): ARID3A, ATF1, ATF2, ATF3, BACH1, BATF, BCLAF1, BHLHE40, BRCA1, CCNT2, CEBPB, CEBPD, CHD1, CHD2, CHD7, CREB1, CTCF, CUX1, E2F4, E2F6, EBF1, ELF1, ELK1, ELK4, EP300, ETS1, EZH2, FOS, FOSL2, FOXA1, FOXA2, FOXM1, FOXP2, GABPA, GATA1, GATA2, GATA3, GTF2B, GTF2F1, GTF3C2, H2AZ1, HCFC1, HDAC1, HDAC2, HDAC6, HMGN3, HNF4G, IKZF1, IRF1, IRF3, JUN, JUND, KAT2A, KDM4A, KDM5A, KDM5B, MAFK, MAX, MAZ, MBD4, MEF2A, MTA3, MXI1, MYBL2, MYC, MYOD1, MYOG, NELFE, NFATC1, NFIC, NFYA, NFYB, NR2F2, NRF1, NSD2, PAX5, PHF8, PML, POLR2A, POU2F2, RAD21, RBBP5, RCOR1, RELA, REST, RFX5, RUNX3, RXRA, SAP30, SETDB1, SIN3A, SIRT6, SMC3, SP1, SP2, SP4, SPI1, SRF, STAT1, STAT3, STAT5A, SUZ12, TAF1, TAF7, TAL1, TBL1XR1, TBP, TCF12, TCF3, TCF7L2, TEAD4, THAP1, TRIM28, UBTF, USF1, USF2, WRNIP1, YY1, ZBTB7A, ZKSCAN1, ZMIZ1, ZNF143, ZNF263, ZNF384
Column: ADVS-9999-e75977-s002.docx-1-ENCODE; ADVS-13-e75977-s002.docx-1-ENCODE

Genes (450): AFF1, AFF4, AGO2, AHR, APP, AR, ARID1A, ARID2, ARNT, ARRB1, ASCL1, ASH2L, ATF1, ATF2, ATF3, ATXN7L3, BACH1, BCL11A, BCL11B, BCL3, BCL6, BCOR, BHLHE40, BICRA, BMAL1, BMI1, BRCA1, BRD2, BRD3, BRD4, BRD7, BRD9, BRPF3, CAT, CBX1, CCND2, CCNT2, CDK12, CDK7, CDK8, CDK9, CDKN1B, CDX2, CEBPA, CEBPB, CEBPD, CENPA, CHD1, CHD2, CHD8, CLOCK, CNOT3, CREB1, CREB3L1, CREBBP, CREM, CRTC2, CSNK2A1, CTBP1, CTCF, CTCFL, CXXC1, CXXC4, DCP1A, DDX20, DEAF1, DLX1, DMAP1, DMC1, DNMT3B, DOT1L, DPF2, DRAP1, E2F1, E2F4, E2F6, E2F8, EBF1, EGR3, ELF1, ELK3, ELL2, EMSY, EP300, EP400, EPAS1, ERCC2, ERCC3, ERCC6, ERG, ESR1, ETS1, ETV1, ETV2, ETV5, EWSR1, EZH2, FANCD2, FEZF1, FGFR1, FIP1L1, FLI1, FOS, FOSL2, FOXA1, FOXA2, FOXA3, FOXM1, FOXO1, FOXO3, FOXP1, FUS, GABPA, GABPB1, GATA1, GATA2, GATA3, GATA4, GATA6, GATAD2A, GATAD2B, GLIS1, GLIS2, GMEB2, GRHL2, GRHL3, GTF2B, GTF2F1, H2AZ1, HCFC1, HDAC1, HDAC2, HDAC4, HDGF, HDGFL3, HEXIM1, HEY1, HIC1, HIF1A, HIF3A, HIRA, HMGA1, HMGXB4, HNF1B, HNF4A, HNF4G, HNRNPC, HNRNPH1, HNRNPK, HNRNPL, HNRNPLL, HOMEZ, HOXA6, HOXB13, HOXC9, HSF1, IKZF1, IKZF2, IKZF3, IKZF5, INTS11, INTS12, INTS13, INTS3, IRF1, IRF3, IRF4, IVNS1ABP, JMJD6, JUN, JUNB, JUND, KAT7, KDM1A, KDM2B, KDM4A, KDM4C, KDM5B, KDM5C, KDM6A, KDM6B, KLF11, KLF12, KLF16, KLF4, KLF5, KLF6, KLF9, KMT2A, KMT2B, L3MBTL2, L3MBTL4, LDB1, LEF1, LEO1, LIN9, LMO1, MAF, MAFB, MAX, MAZ, MBD2, MBD3, MBD4, MBL2, ME3, MECP2, MED12, MED26, MEN1, MITF, MIXL1, MLLT1, MLX, MNT, MORC2, MTA2, MTA3, MUC22, MXD3, MXI1, MYB, MYBL2, MYC, MYCN, MYOD1, MYOG, NANOG, NCAPH2, NCOA1, NCOA3, NCOA4, NCOR1, NELFA, NELFE, NEUROD1, NFATC1, NFE2, NFE2L2, NFIA, NFIC, NFIL3, NFKB1, NFKB2, NFKBIZ, NFYA, NFYB, NFYC, NIPBL, NKX2-1, NONO, NOTCH1, NR1H2, NR1H3, NR2F1, NR2F2, NR2F6, NR3C1, NR5A2, NRF1, NUP98, OGG1, OLIG2, ONECUT2, OR2M7, OTX2, OVOL2, PALB2, PATZ1, PAX3, PAX5, PCBP1, PCF11, PDX1, PEX2, PGR, PHF2, PHF5A, PHF8, PITX3, PML, POU2F1, POU2F2, POU5F1, PPARG, PRMT1, PRPF4, PTBP1, PTEN, RAD21, RAG1, RAG2, RARA, RARG, RB1, RBBP4, RBBP5, RBFOX2, RBL2, RBM14, RBM15, RBM22, RBM25, RBPJ, RCOR2, REL, RELA, RELB, REST, RFX1, RFX5, RFXANK, RNF2, RORC, RUNX1, RUNX1T1, RXRA, RXRB, SAP130, SAP30, SETD7, SETDB1, SFPQ, SIN3A, SIRT6, SKI, SLC30A9, SMAD1, SMAD2, SMAD3, SMAD4, SMAD5, SMARCA2, SMARCA4, SMARCB1, SMARCC1, SMC1A, SMC3, SNAI2, SNRNP70, SOX13, SOX2, SOX4, SOX9, SP1, SP140, SP2, SP4, SP5, SPI1, SREBF2, SRF, SRSF1, SRSF3, SRSF4, SRSF7, SSRP1, SSU72, STAT1, STAT3, STAT5A, STAT5B, SUMO2, SUPT5H, SUPT6H, SUZ12, TAF1, TAF3, TAF7, TAL1, TARDBP, TBL1XR1, TBP, TBX21, TCF12, TCF3, TCF7L1, TCF7L2, TEAD1, TEAD3, TEAD4, TET2, TET3, TFAP2A, TFAP2C, TFAP4, TFDP1, TFE3, THAP11, THRB, TP53, TP53BP1, TP63, TRIM24, TRIM25, TRIM28, TRPS1, U2AF1, UBTF, USF1, USF2, USP7, VDR, WDR5, WT1, XBP1, XRCC5, YAP1, YY1, YY2, ZBTB14, ZBTB17, ZBTB25, ZBTB26, ZBTB33, ZBTB40, ZBTB48, ZBTB6, ZBTB7A, ZC3H8, ZEB1, ZEB2, ZFP42, ZFP64, ZFX, ZHX2, ZIC2, ZIC5, ZKSCAN1, ZMIZ1, ZMYM3, ZMYND8, ZNF143, ZNF148, ZNF207, ZNF224, ZNF263, ZNF3, ZNF35, ZNF350, ZNF366, ZNF48, ZNF511, ZNF574, ZNF618, ZNF639, ZNF770, ZSCAN22, ZSCAN29, ZSCAN9
Column: ADVS-9999-e75977-s002.docx-1-GTRD; ADVS-13-e75977-s002.docx-1-GTRD

Genes (391): ACTR5, AFF1, AFF4, AHR, AKAP8, AR, ARID1A, ARID1B, ARID2, ARID4A, ARID4B, ARID5B, ARNT, ASCL1, ASCL2, ATF1, ATF2, ATF3, ATF4, ATXN7L3, BAHCC1, BANF1, BANP, BCL11B, BCL3, BCOR, BCORL1, BHLHE40, BMI1, BRD2, BRD3, BRD4, BRD7, BRD9, BRPF3, CBX3, CCNT2, CDK6, CDK7, CDK8, CDK9, CDKN1B, CDYL2, CEBPA, CEBPB, CEBPD, CEBPG, CHD1, CHD6, CHD8, CIC, CNOT3, CPSF2, CREB1, CREB3L2, CREBBP, CREM, CRTC2, CTCF, CXXC5, DAXX, DDIT3, DEAF1, DLX5, DLX6, DMAP1, DOT1L, DR1, DRAP1, DYRK1A, DZIP1, E2F1, E2F4, E2F5, EEA1, EED, EGR1, ELF1, ELL2, EP300, EP400, ERCC3, ERG, ESR1, ETS1, ETV1, ETV6, FLI1, FOS, FOSL2, FOXA1, FOXA2, FOXO1, FOXP4, GABPA, GABPB1, GATA1, GATA2, GATA3, GATA4, GLIS1, GLIS2, GMEB1, GPN1, GRHL2, GRHL3, GTF2B, GTF2E2, GTF2F1, HDAC1, HDAC2, HEMK2, HES4, HEXIM1, HIF1A, HIVEP1, HMGN3, HMGXB4, HNF4A, HNRNPC, HNRNPK, HNRNPLL, HOXA3, HOXA4, HOXA6, HOXB13, HSF1, IKZF1, IKZF3, IKZF4, ING2, ING5, INTS10, INTS12, INTS13, INTS3, INTS5, INTS6, ISL2, JADE3, JUN, JUND, KAT6A, KAT6B, KAT7, KDM1A, KDM2A, KDM2B, KDM4A, KDM4C, KDM5B, KDM6A, KLF1, KLF11, KLF12, KLF17, KLF3, KLF5, KLF7, KLF8, KMT2A, KMT2B, L3MBTL2, LARP7, LBX2, LIN54, LIN9, MAFB, MAX, MAZ, MBD3, MEAF6, MED1, MED12, MED13, MED26, MEF2B, MEIS2, MEN1, MGMT, MITF, MLLT1, MLLT6, MNT, MNX1, MTOR, MXD1, MXD3, MXI1, MYB, MYC, MYCN, MYOCD, MYOD1, MZF1, NABP2, NAIF1, NCAPH2, NCBP1, NELFA, NELFB, NELFCD, NELFE, NEUROD1, NFIA, NFYA, NFYB, NFYC, NIPBL, NONO, NR0B2, NR1H3, NR2C2, NR2F1, NR2F2, NR3C1, NRF1, NRL, NUTM1, OGT, PAF1, PATZ1, PAX5, PAX8, PBRM1, PBX3, PBX4, PCBP1, PGR, PHF2, PHF21A, PHF8, POGZ, POLR2C, POU5F1, PPARG, PRDM10, PROSER1, PRPF4, RAD21, RAG2, RARA, RB1, RBBP5, RBBP7, RBFOX2, RBL1, RBM22, RBM25, RBPJ, REL, RELA, REST, RFX5, RFXANK, RFXAP, RORC, RUNX1, RUNX1T1, RUNX2, RUVBL2, RXRA, RXRB, SAP130, SETD1A, SIN3A, SKI, SMAD2, SMAD3, SMAD4, SMAD5, SMARCA2, SMARCA4, SMARCB1, SMARCC1, SMC1A, SNAI2, SNAPC1, SP1, SP2, SP7, SPEN, SPI1, SREBF2, SS18, SS18L1, STAG1, STAG2, STAT1, STAT2, STAT3, STAT5A, SUMO2, SUPT5H, SUPT6H, SUZ12, TAF1, TAF7, TAF9B, TBP, TBPL1, TCF25, TCF7L2, TET2, TFAP2A, TFAP2C, TFAP4, TFDP1, TFDP2, THAP12, TIGD6, TOX4, TP53, TP53BP1, TRIM28, TWIST1, USF1, USP7, VCP, VDR, VSX2, WAS, WDR5, WDR77, WT1, XBP1, YEATS4, YWHAZ, YY1, ZBTB20, ZBTB21, ZBTB26, ZBTB38, ZBTB48, ZBTB7A, ZFP82, ZFP91, ZFX, ZFY, ZGPAT, ZHX2, ZMAT3, ZMYM3, ZMYND8, ZNF219, ZNF225, ZNF230, ZNF232, ZNF280B, ZNF329, ZNF333, ZNF335, ZNF346, ZNF350, ZNF394, ZNF430, ZNF431, ZNF441, ZNF446, ZNF449, ZNF451, ZNF460, ZNF485, ZNF501, ZNF543, ZNF547, ZNF574, ZNF598, ZNF605, ZNF607, ZNF616, ZNF619, ZNF629, ZNF660, ZNF691, ZNF692, ZNF703, ZNF709, ZNF710, ZNF737, ZNF770, ZNF772, ZNF773, ZNF782, ZNF839, ZNF865, ZNF883, ZNF891, ZSCAN30, ZSCAN31, ZXDC
Column: ADVS-9999-e75977-s002.docx-1-ChIP_Atlas; ADVS-13-e75977-s002.docx-1-ChIP_Atlas

Paper: PMC13336987
